Paper: PMC4178480
Source: Rummagene, which extracts columns of genes from supplementary tables. Genes are given as human symbols even where the study used another organism, and not in the table's order.

Column: marinedrugs-12-04984.nxml--Chemical_Characteristics
Caption: the anti-HSV-1 activities of 11 natural SPs from 10 green seaweeds that listed in **Table 3**  Chemical and antiviral properties of some SPs from green seaweedsSugar ConstituentsAfter Viral InfectionSP1SP2SP3SP4SP5SP6SP7SP8SP9SP10SP11
Genes (9): SP3 SP2 SP8 SP1 SP4 SP7 SP9 SP6 SP5
